Gene lists read by software from the paper's tables and supplementary files (Rummagene). Names were converted to human gene symbols, whatever the organism studied; row order is not kept.

Genes (12): AKR1C4 AKR1C3 AKR1C2 SRD5A3 SULT1E1 CYP17A1 CYP11A1 SRD5A1 SRD5A2 CYP19A1 STS AKR1C1
Column: fphar-09-00940.nxml--Unnamed_0
Caption: levels of the intracrine enzymes in the GIT, published from the late 80's (Table **7**)  Expression of intracrine enzymes in the gastrointestinal tract (GIT)-results of the systematic searchCYP11A1CYP19A1HSD17B oxidative activityHSD17B reductive activity17βHSD117βHSD217βHSD417βHSD1017βHSD12AKR1C3SRD5A1SRD5A2STSSULT1E1SULT2A1SULT1A1SULT2B1

Genes (15): SRD5A2 CYP19A1 SULT1A1 AKR1C1 SULT2A1 SRD5A3 CYP17A1 AKR1C4 SRD5A1 SULT2B1 AKR1C3 CYP11A1 AKR1C2 STS SULT1E1
Column: fphar-09-00940.nxml--Name

Genes (10): CYP11A1 SULT1A1 SULT1E1 SULT2A1 AKR1C3 SULT2B1 SRD5A2 SRD5A1 STS CYP19A1
Column: fphar-09-00940.nxml--Gene

Paper: PMC6157328
